Source: Rummagene, which extracts columns of genes from supplementary tables. Genes are given as human symbols even where the study used another organism, and not in the table's order.

Genes (18): ALB CAT CRP CXCL8 HMOX1 ICAM1 IFNG IL10 IL13 IL2 IL4 IL6 MAPK1 MMP2 MMP9 MPO STAT3 TLR2
Column: ECAM2021-3656272.nxml--Gene
Caption: All the relevant information relating to these proteins is presented in **Table 2**  Selected core targets and their topological parametersIL6ALBIL10MMP9CXCL8MAPK1STAT3IL4ICAM1IL2TLR2MPOIL13IFNGCRPMMP2CATHMOX1

Paper: PMC7803403
